Gene lists read by software from the paper's tables and supplementary files (Rummagene). Names were converted to human gene symbols, whatever the organism studied; row order is not kept.

Genes (6): TLE1, SOX10, TP63, SS18, DES, MYOD1
Column: UA-12-199.nxml--IHC
Caption: and spindle cell melanoma. The following panel of antibodies is used to differentiate them [**Table 1**]  Differential diagnosis of spindle cell tumorsLMSh-caldesmonTLE-1SOX10SS18desminS-100MYOD1

Paper: PMC7292421
